Paper: PMC10897198
Source: Rummagene, which extracts columns of genes from supplementary tables. Genes are given as human symbols even where the study used another organism, and not in the table's order.

Column: 41421_2024_656_MOESM2_ESM.xlsx-Table_S2-Unnamed_0
Genes (106): SLC35F4, ANK3, EDNRB, LRRC3B, FLRT2, DSTYK, CSRP2, CNTN2, TMEM108, CYP26B1, NEUROG2, EOMES, HES5, SIAH3, LBX1, ADAMTS6, SAMD3, RAX, TFAP2B, POSTN, GRIA3, SH3RF1, MGP, GRIK1, LHX5, CADM1, ZFHX4, FGF3, COL24A1, SLC6A5, KRT222, BRINP3, NRXN3, CXCR4, GDF10, TFAP2A, CA8, PTPRT, SPON2, SPARCL1, SLC30A3, ATP1A2, HS6ST3, PRPH, BOC, MASP1, CPLX3, CDH7, CMTM7, THSD7B, HDAC9, HES1, DPYD, GADD45G, CNTN1, SKOR2, SFRP1, SOX2, TRH, WNT7B, DPP10, KCND2, CELF4, MGST1, LMX1A, SYT16, LAMP5, SV2B, RAB26, NDST3, PTN, GRM7, PPP2R2B, LMO2, PHF20L1, RSPO3, WDR49, ID2, OTX2, NHLH1, KLHL29, PAX2, GAP43, CPNE4, METRN, NKAIN2, LDHB, KHDRBS2, NTN1, CACNG3, EMP3, SCN2A, MEGF10, MFGE8, PCP4, WFDC2, GAD2, TTYH1, ANKRD30BL, ST18, SEMA3A, IGFBP5, NPY, SKOR1, GAD1, BCAN

Column: 41421_2024_656_MOESM2_ESM.xlsx-Table_S5-Unnamed_0
Genes (164): IRX2, ESRRG, TLCD4, FGFR2, ROR1, SNCB, RORA, ADAMTS7, TMTC2, TSC22D3, NDUFB8, MDFI, IGSF21, PARM1, MLLT3, SLC17A6, KCNIP4, EFNA5, LARGE1, S100A13, MAGI2, S100A6, BARHL1, CHGA, ADARB2, SPOCK1, TLX3, VIM, MIMS2, SNTG2, CNTN4, NECAB3, UNC13C, ZMAT4, NKAIN3, RBMS3, QKI, RBP1, GLI3, SEZ6L, ARHGEF4, LYST, PDE1A, EYA2, CADM2, RPL36A, PDE1C, TSPAN9, ZEB2, GPHN, CCSER1, CDK6, EBF1, CYYR1, NRG3, BSG, NTRK3, STXBP5L, MAGI1, OTX2, PLXDC2, PRICKLE2, EEF1B2, RPS18, PTPRK, GALNTL6, CNTN5, SEPTIN4, PCDH7, GRIP1, KIRREL3, SEMA6A, BAIAP2, ITGBL1, ENOX1, SDK1, ELP4, FSTL4, ROR2, TLE4, PLEKHA5, PTGER3, NCAM2, LRFN5, CERKL, GADD45A, RPS14, ABTB3, CADM1, NDST4, IGFBPL1, MXRA8, CEP112, CALM1, TMEFF2, PCSK2, PPP1R17, ZNF608, ELAVL2, RPS4X, CFAP298, COL9A3, DCDC1, DLGAP1, UNC5C, RPL41, TENM2, RPS6, SERPINF1, PRDX1, TSC22D1, CMTM7, ANK3, TSPAN18, SYT6, TIAM1, RPL13A, EZR, LSAMP, C1QTNF3, SLC25A6, NLGN1, PLCH1, RPL27A, MID1, CNTN2, KCNJ6, RAX, ITM2C, ADGRB3, MAB21L1, GSE1, TOX, MFAP2, MAP2, EPHB1, NTF3, TP53I11, KLHL35, SMCO4, STK17A, RIMS3, CAMK2N1, LRCH1, NDST3, DGKI, SHF, PRKCA, LDHB, NEUROD1, ASTN2, MYO16, CAMK4, ZNF804A, THSD7B, RHOU, RHOBTB3, OSBPL5, RORB, ADAMTS6, NTM, ADRA2C, EPHB2, COL25A1

Column: 41421_2024_656_MOESM2_ESM.xlsx-Table_S6-x
Genes (272): NTN1, NSG2, NHLH1, DUSP26, NPTX1, QKI, KIRREL3, SLC35F4, PTPRK, NEUROD6, HS6ST3, IGFBP5, SHISA9, TSPO, RORB, METRN, ASTN2, CNTNAP5, GPC5, COL12A1, VSTM2L, ZFHX4, KHDRBS3, NEUROD2, LHFPL6, HS3ST5, LITAF, NRXN3, NRP2, CDH12, EDNRB, ITM2C, BHLHE22, SPARC, SLITRK5, ARFGEF3, TENM2, SLC4A10, ROR2, PTPRJ, LRRN3, TFAP2B, MYO3A, MEF2C, SAMD3, SFRP1, NPY, RASSF4, WFDC2, RAB26, SIAH3, KHDRBS2, PCP4, LINGO1, ADGRL2, MDFI, GABRG3, RASD1, EPHB2, RCAN2, LAMP5, CNTNAP4, SLC1A6, TPBG, EPHA4, ATP1A2, NKAIN2, PRTG, APLP1, CD99, ST18, SYN3, CD9, PTGER3, SKOR2, GAD1, DNER, GRIA1, GRIA3, BTBD17, ASIC2, SCRT2, NAV1, SLC1A3, FGF3, SLC6A5, NTRK2, MYT1L, PDPN, ZEB2, KRT222, PRKCA, FIGN, FAT3, STK33, SH3RF1, RGMA, SCN2A, RGS16, LYPD1, BCL2, KCNH8, KLHL5, SOX6, ZNF804A, TRH, ITPR1, TMEM132D, ZFPM2, DAB1, CDH10, MASP1, KCNK1, CPEB4, CA8, LINGO2, ZHX2, DPP10, ID2, SGCD, SORCS1, SPRY1, ROBO3, CDH11, NCAM2, NKAIN4, FABP7, GADD45G, NTF3, NRP1, NDST4, OPCML, ADAMTS6, PXDC1, RNF220, ADARB2, EOMES, SORBS2, NSG1, PRKCE, C1QTNF3, KCNMA1, CADPS, PTPRZ1, CELF4, PLXNA2, GALNT18, PAX2, CDH4, ETFB, GRIK3, CADM3, GRIP1, BAALC, NETO1, CHRM3, LRRC3B, HMGA2, COL4A2, PCDH7, CNTNAP2, PRKG1, ZFP36L1, SFRP2, PTPN13, NAV3, HES5, SLC32A1, PCDH9, CHL1, RFX4, UBASH3B, SOBP, ZNF385D, KCNIP1, PTPRM, ELAVL4, SHROOM3, TTYH1, CYP26B1, CSMD1, WNT7B, BMPR1B, PDE1A, LDLRAD4, ILDR2, ADCY2, INHBB, TLX3, NRIP1, TMTC2, SPRY2, CMTM7, RBMS3, SPATA6, ZNF521, RGS20, EBF2, STOM, DISP3, CCDC102B, ATRNL1, MGST1, XYLT1, NALF1, OTX2, XKR4, GAD2, CSMD2, PON2, LHX5, GSN, SHANK2, LMX1A, SELENOP, ESRRG, MEGF10, ROBO2, ASCL1, CDH7, PCSK2, SDK1, LIMCH1, GALNTL6, NEUROG2, CACNG3, LHX1, SNTG1, ENOX1, ZNF385B, EFNA5, CD59, LBX1, SYT16, PPP2R2B, KIT, CYP26A1, MFGE8, SDCBP, SLC35F3, SKOR1, GRM7, CSMD3, GDF10, FSTL5, LSAMP, FST, ACTC1, PCDH17, LY6H, PLCB1, YAP1, RYR2, SH3GL2, RSPO3, NRG3, CACNA1A, RFTN2, TAF4B, MEGF11, TNC, NTM, TFAP2A, NHLH2, SOX2, ST8SIA1, LRRC7, CDK6, PBX3, SYT5, PDLIM3, SHTN1

Column: 41421_2024_656_MOESM2_ESM.xlsx-Table_S7-S_phase
Genes (43): PRIM1, UBR7, ATAD2, UNG, CENPU, NASP, BLM, USP1, RRM2, DSCC1, POLR1B, MCM6, RAD51AP1, POLA1, MRPL36, PCNA, EXO1, TYMS, UHRF1, RFC2, MSH2, SLBP, HELLS, CASP8AP2, DTL, MCM5, RRM1, WDR76, CDC45, MCM7, CHAF1B, RAD51, CDCA7, FEN1, CLSPN, MCM4, GMNN, POLD3, CDC6, E2F8, TIPIN, GINS2, CCNE2

Column: 41421_2024_656_MOESM2_ESM.xlsx-Table_S7-G2_M_phase
Genes (54): CBX5, CKAP2L, SMC4, NUSAP1, GAS2L3, NCAPD2, ANLN, CCNB2, PSRC1, G2E3, PIMREG, KIF20B, CKS2, UBE2C, CENPF, TMPO, CDCA2, RANGAP1, KIF11, HJURP, ECT2, KIF23, BUB1, CDCA3, CDC20, JPT1, AURKA, CDCA8, NUF2, GTSE1, CTCF, CKS1B, TTK, KIF2C, TUBB4B, LBR, DLGAP5, TPX2, MKI67, CDK1, TOP2A, CKAP5, HMGB2, CENPA, CKAP2, AURKB, BIRC5, HMMR, TACC3, ANP32E, NDC80, NEK2, CENPE, CDC25C
